Source: Rummagene, which extracts columns of genes from supplementary tables. Genes are given as human symbols even where the study used another organism, and not in the table's order.

Genes (1804): A4GALT, ABCA2, ABCB6, ABCC1, ABCG1, ABHD12B, ABLIM3, ABR, ABTB1, ACADVL, ACAP1, ACBD5, ACOT4, ACSF3, ACSS2, ACVR1B, ACVR2B, ADA, ADAM15, ADAM17, ADAM9, ADAMTS16, ADAMTS8, ADAMTSL4, ADCY5, ADD3, ADGRL3, ADM, ADM2, ADORA2B, ADPRHL1, ADPRM, ADPRS, ADSS1, AFAP1L1, AGAP1, AGPAT5, AGRN, AGTPBP1, AGTR1, AHNAK2, AHR, AIF1L, AJM1, AK2, AK4, AKAP12, AKNAD1, ALDOA, ALDOC, ALKBH5, ALOX12B, ALOX5AP, ALPK3, ALS2CL, AMIGO2, AMN, AMN1, AMZ1, ANG, ANGPTL4, ANGPTL6, ANKRD16, ANKRD27, ANKRD29, ANKRD37, ANKRD9, ANKZF1, ANO6, ANO7, ANO9, ANOS1, ANTXR2, ANXA9, AOPEP, AP3S1, APAF1, APBB3, APCDD1, APCDD1L, APLN, APOLD1, APP, AQP1, ARAP1, ARC, AREG, ARFGEF3, ARHGAP22, ARHGAP4, ARHGAP45, ARHGDIG, ARHGEF10, ARHGEF16, ARHGEF18, ARHGEF37, ARHGEF4, ARHGEF6, ARHGEF7, ARID3A, ARID5A, ARID5B, ARK2C, ARL10, ARL4C, ARL6, ARLN, ARPC2, ARRDC3, ARRDC4, ARSJ, ARTN, ARVCF, ASAP2, ASGR1, ASL, ASNS, ASPH, ASPHD2, ASPNAT, ATF3, ATG10, ATG9A, ATG9B, ATP1B1, ATP2B1, ATP2C1, ATP6V0A4, ATP6V1D, ATP7A, ATP8B3, ATRN, ATXN1, AUH, AUTS2, AVPR2, AXL, AZI2, B3GNT4, B3GNT5, B4GALNT3, B4GALNT4, B4GALT7, BACH1, BAIAP2L1, BAIAP3, BARX1, BAZ2A, BBX, BCAN, BCAP31, BCKDK, BCL2L2, BCL2L2-PABPN1, BCL6, BEST3, BGN, BHLHA15, BHLHE40, BHLHE41, BICC1, BICDL1, BIK, BIRC3, BLTP2, BMERB1, BMPER, BNIP3, BNIP3L, BOC, BOK, BOLA1, BPNT2, BRK1, BRSK1, BRSK2, BRWD3, BSG, BTAF1, BTG1, BZW1, C11orf24, C11orf68, C11orf86, C11orf96, C14orf132, C16orf89, C17orf58, C1GALT1, C1QL1, C1orf116, C2orf72, C2orf81, C3orf70, C5orf15, C6orf120, C6orf132, C6orf141, C8orf58, CA12, CA5B, CA9, CABIN1, CABP7, CACHD1, CACNA1B, CACNA1F, CACNA1G, CACNA1I, CACNA2D1, CACNB3, CACNB4, CADM4, CALCB, CALCOCO1, CALHM6, CAMK1D, CAMKV, CAMSAP3, CANX, CAPN12, CAPN15, CARD10, CARHSP1, CARMIL2, CARNS1, CASKIN1, CAST, CAV1, CAV2, CBARP, CC2D1B, CCDC107, CCDC184, CCDC24, CCDC47, CCDC71L, CCDC80, CCL28, CCN4, CCN5, CCNG2, CCNI, CCNJL, CCNP, CCSAP, CD109, CD276, CD2AP, CD44, CDA, CDC34, CDCP1, CDH1, CDHR4, CDK17, CDK18, CDK19, CDK2AP1, CDKN1A, CDKN1C, CDKN2B, CDS1, CEBPZOS, CELF2, CEP250, CEP85L, CERCAM, CERS1, CFAP20DC, CFAP251, CFAP36, CFAP410, CFAP44, CFAP46, CFAP96, CFD, CFDP1, CGREF1, CHAC1, CHD1L, CHD5, CHPF, CHPF2, CHRM4, CHRNA4, CHRNB1, CHST7, CHSY1, CIC, CITED2, CLBA1, CLDN1, CLDN14, CLDN3, CLDN4, CLEC2B, CLIC3, CLIP3, CLK1, CLK3, CLMB, CLMN, CLN8, CLSTN1, CLSTN3, CLTCL1, CMTM7, CNIH2, CNOT12, CNOT8, CNTNAP1, COL15A1, COL16A1, COL27A1, COL4A1, COL4A4, COL4A5, COL5A1, COL6A1, COL6A2, COL7A1, COL8A1, COX6B2, COX7A2L, COXFA4L2, COXFA4L3, CP, CPA4, CPED1, CPNE5, CPOX, CRABP2, CREB3L1, CREG2, CRKL, CRYBG3, CSNK1A1, CSNK1E, CSPG5, CSRNP1, CTDP1, CTDSP1, CTNNA3, CTXN1, CXADR, CXCL16, CXCL3, CXCL8, CXCR4, CXXC5, CYB5B, CYGB, CYP1A1, CYP27B1, DACT3, DAPK1, DBN1, DBNDD1, DCHS2, DCN, DDHD2, DDIT3, DDIT4, DDIT4L, DDN, DDR1, DDT, DDTL, DDX41, DDX50, DEGS2, DENND1C, DENND4B, DENND5A, DHCR7, DHRS13, DHX32, DHX40, DIPK2A, DIRAS1, DISC1, DKK3, DLG4, DLGAP4, DLX4, DMBT1, DMRTA1, DMTF1, DNAH11, DNAJB2, DNAJC25, DNAL4, DNM1, DNPEP, DOCK2, DOCK6, DOCK7, DOCK9, DOK3, DOK5, DOT1L, DPCD, DPP4, DPP7, DPT, DPYSL2, DPYSL3, DRC2, DSG2, DTNB, DUOX2, DUOXA2, DUSP4, DUSP5, DUSP7, DUSP9, DVL1, DYNC1H1, DYNC2I1, DYNLT3, E2F7, EBI3, EDEM1, EDN1, EDN2, EEF1A1, EEF1A2, EEF1AKMT3, EEF1AKMT4, EEF2K, EEPD1, EFEMP2, EFNA1, EFNA3, EGFL7, EGFR, EGLN1, EGLN3, EGR1, EGR2, EHBP1L1, EHD2, EIF1AD, EIF2S3, EIF3B, EIF3D, EIF3H, EIF4B, EIF4E3, EIF4EBP1, EIF4H, ELANE, ELL2, ELOVL2, EMC1, EMD, ENDOG, ENO1, ENO2, ENOSF1, ENOX1, ENTPD2, EOLA1, EPCAM, EPHA3, EPHA4, EPHB2, EPHB3, EPHB6, EPHX4, EPN2, EPOP, EPOR, EPS8L2, ERBB3, ERMP1, ERO1A, ERRFI1, ESCO1, ESPN, ESRP2, ETS1, EVA1A, EVA1B, EVC2, EXOC3L1, EXT1, EYA2, F12, F2R, F2RL1, F3, FA2H, FABP3, FAHD1, FAM110C, FAM117B, FAM120AOS, FAM131C, FAM13A, FAM162A, FAM216A, FAM222B, FAM234B, FANK1, FAT1, FBLN2, FBN1, FBXL12, FBXL14, FBXL16, FBXL2, FBXL20, FBXO2, FBXO36, FBXO41, FBXO42, FBXW9, FEM1C, FEZ2, FGD5, FGF11, FGFBP3, FGFR1, FGFR3, FGFRL1, FGGY, FHL1, FIBCD1, FIBIN, FKBP10, FKBP8, FLNB, FLNC, FLVCR2, FMN1, FMNL2, FN1, FNBP1, FNBP1L, FNDC10, FNDC11, FNDC3B, FNDC4, FNIP2, FOLR1, FOSL1, FOSL2, FOXD1, FOXH1, FOXN3, FOXO3, FOXQ1, FRMD3, FRMD5, FSCN1, FSCN2, FST, FSTL3, FTSJ1, FZD1, FZD3, FZD7, FZD8, FZD9, G0S2, GAB2, GAD1, GADD45B, GAL3ST1, GALE, GALNS, GALNT12, GALNT13, GALNT16, GALNT18, GALNT3, GANAB, GAPDH, GAREM2, GARNL3, GARS1, GAS2L2, GATA6, GBE1, GCLC, GCOM1, GDF15, GDI1, GEM, GEMIN7, GFI1, GGA2, GGACT, GID4, GIPR, GJA1, GJA3, GJB2, GJC2, GLB1, GLCE, GLG1, GLIS2, GLIS3, GLRB, GLRX, GLS, GLTP, GNG4, GNRH1, GOLGA8A, GPI, GPNMB, GPR137B, GPR146, GPR155, GPR160, GPRC5A, GPRC5B, GPRC5C, GPRIN2, GPSM1, GPT2, GPX3, GRAMD1A, GRAMD4, GRB10, GRIK2, GRIN3B, GRINA, GRK1, GRM1, GRM4, GRPEL1, GSN, GTF2IRD2B, GUK1, GXYLT2, GYS1, GZMM, H1-0, H1-2, H1-4, H1-5, H2AC11, H2AC25, H2AC6, H2BC15, H2BC26, H2BC4, H2BC5, H2BC6, H3C10, H4C12, H4C8, H6PD, HAGH, HAS2, HBA1, HCFC1R1, HCN2, HCN3, HDAC3, HDHD5, HELZ, HERC3, HES1, HES4, HES7, HEY1, HFE, HGS, HHAT, HIC1, HILPDA, HIVEP2, HIVEP3, HK1, HK2, HLA-A, HLA-B, HLA-C, HLA-DQB1, HLA-E, HLX, HMGCL, HMGCLL1, HMOX1, HOMER1, HOMER2, HOOK2, HOXA13, HOXA4, HOXB9, HOXC10, HOXD10, HOXD11, HPCA, HPCAL1, HPRT1, HRH1, HS3ST3B1, HS6ST2, HSD11B1L, HSF2BP, HSF4, HSP90B1, HSPG2, HTR1D, HTRA1, HYAL3, IARS2, IBA57, ICAM1, ICAM5, IDH2, IDS, IER3, IFFO2, IFNAR1, IFT70A, IGBP1, IGF2BP2, IGF2R, IGFBP1, IGFBP2, IGFBP3, IGFBP4, IGFBP5, IGFBP6, IGFL1, IGSF3, IL11, IL12B, IL1A, IL1RAP, IL2RG, IL32, IMP3, INAFM2, ING2, INHA, INHBE, INKA1, INPP4B, INSIG1, INSIG2, INSYN2B, INTS1, INTS13, IPMK, IQANK1, IRAK1, IRF7, IRS2, ISG20, ISM2, ITGA2, ITGA2B, ITGA4, ITGA5, ITGB1, ITGB2, ITGB3, ITGB4, ITGB8, ITM2B, IWS1, IZUMO4, JAG1, JAG2, JAKMIP1, JARID2, JMJD6, JMY, JUN, JUNB, KAT2B, KBTBD11, KCMF1, KCNIP2, KCNJ6, KCNK1, KCNK15, KCNK2, KCNK3, KCNK6, KCNMB4, KCNN1, KCNQ1, KCNT1, KCTD11, KCTD16, KDELR3, KDM2A, KDM2B, KDM3A, KDM4B, KDM4C, KDM5B, KDM5C, KDM6B, KDM7A, KDSR, KIAA0319L, KIAA0753, KIAA1191, KIAA1549, KIAA1958, KIAA2013, KIF17, KIFC2, KISS1R, KLC3, KLF10, KLF2, KLF7, KLHL35, KLHL36, KMT2C, KPNA5, KRABD3, KREMEN2, KRT16, KXD1, L1CAM, LACTB, LAMA5, LAMB1, LAMB3, LAMC1, LANCL3, LARP6, LCN12, LCOR, LDHA, LDLR, LDLRAD3, LGALS1, LGALS8, LGI3, LGR5, LHFPL2, LHX6, LIF, LIMK1, LINGO2, LIPG, LIPH, LMAN1, LMLN, LMNTD2, LMO7, LMTK1, LNPK, LONP1, LONRF1, LOX, LOXL1, LOXL2, LPAR1, LPAR5, LPCAT1, LPCAT2, LPIN3, LRAT, LRATD1, LRFN1, LRIG3, LRMDA, LRP1, LRP5, LRRC3, LRRC32, LRRC7, LRRC71, LRRC73, LRRC75A, LRRC75B, LRRFIP1, LSM12, LTN1, LUZP2, LYPD3, LZIC, LZTFL1, LZTS2, LZTS3, MAB21L3, MAFB, MAFF, MAFK, MAL2, MALL, MAMDC4, MAN1A1, MANBA, MAP1B, MAP1LC3B, MAP2K1, MAP3K1, MAP3K15, MAP3K9, MAP6D1, MAPK13, MAPK15, MAPK6, MAPK7, MAPT, MARCHF9, MARCKSL1, MASP1, MAST1, MATCAP1, MATK, MATN1, MB, MBP, MCRIP2, MEAK7, MED15, MEF2A, MEGF6, MEGF8, MEI1, MEIS2, MEST, METRNL, METTL26, MEX3A, MFHAS1, MFNG, MFSD2A, MGAT5, MIB2, MICAL2, MICALL2, MIDEAS, MIF, MIMS1, MINDY1, MINK1, MISP3, MIX23, MLH3, MLLT3, MME, MMEL1, MMP17, MMP2, MMP24, MMP24OS, MMS19, MNMIP1, MNT, MNX1, MOAP1, MOB3A, MOV10, MOXD1, MPG, MPI, MPP2, MRPL17, MRPS6, MRTFA, MSANTD3, MSMO1, MST1R, MT1F, MT1X, MTCH2, MTFP1, MTMR3, MUC1, MXD1, MXI1, MXRA7, MYADM, MYBPC3, MYC, MYCL, MYCT1, MYH9, MYLIP, MYO18A, MYO1B, MYOM3, MYRF, MYZAP, MZF1, N4BP3, NAA80, NAB2, NACAD, NADSYN1, NAGS, NAMPT, NAT10, NATD1, NAV1, NBAS, NBEA, NCKIPSD, NCOR2, NCSTN, NDNF, NDRG1, NDUFB8, NEBL, NEDD4L, NEIL1, NEIL2, NEK6, NELL2, NEURL1B, NFAT5, NFATC1, NFIL3, NFKBIZ, NGEF, NGLY1, NHS, NIBAN2, NID1, NIM1K, NIPA1, NKAIN1, NKD2, NKX2-1, NLE1, NMB, NME4, NOB1, NOCT, NOD2, NOG, NOL3, NOP53, NOS3, NOTCH3, NOTUM, NOX4, NOXA1, NPAS1, NPAS2, NPC1, NPEPPS, NPHP4, NPPB, NPY4R, NR1D1, NREP, NRIP3, NRP1, NT5DC2, NT5E, NTN4, NTRK2, NUDT13, NUDT18, NUDT22, NUP58, NXPE2, NXPH3, NXPH4, NYAP1, OAZ2, OBSL1, OCEL1, OLFML2A, ORAI3, OSBPL10, OSMR, OSR1, OTOGL, OTUB2, OTUD1, OTUD7A, OXSM, P2RY1, P2RY11, P2RY2, P3H2, P3H4, P4HA1, P4HA2, P4HB, PADI1, PADI3, PAG1, PAICS, PAM, PAPSS2, PAQR5, PAQR7, PARD6A, PARP8, PBXIP1, PCDH1, PCED1B, PCK1, PCOLCE2, PCP2, PCP4L1, PCSK9, PDCD10, PDCD6, PDE4C, PDGFB, PDGFC, PDIA3, PDIA6, PDK1, PDK3, PDLIM2, PDLIM4, PDXK, PDXP, PDZD4, PDZD7, PEAR1, PEDS1, PERM1, PERP, PEX11A, PEX26, PEX3, PFKFB3, PFKFB4, PFKL, PFKP, PGAM1, PGF, PGK1, PGM1, PGM2L1, PGPEP1, PGRMC2, PHC2, PHF21A, PHLDA1, PHLDA2, PIAS2, PICALM, PID1, PIEZO1, PIGA, PIK3C3, PIK3IP1, PIM2, PIP5KL1, PITPNM3, PIWIL2, PKD1, PKIA, PKM, PKP1, PKP2, PLA2G4D, PLA2R1, PLAAT1, PLAG1, PLAGL1, PLAUR, PLBD2, PLCXD3, PLEC, PLEK2, PLEKHA1, PLEKHA8, PLEKHB1, PLEKHG1, PLEKHG3, PLEKHH1, PLEKHN1, PLIN2, PLOD1, PLOD2, PLPPR3, PLTP, PLXNA3, PLXNB3, PLXND1, PMEPA1, PNCK, PNMA2, PNPLA5, PNPLA7, PODXL2, POFUT2, POFUT4, POLG, POLI, POLL, POLR2H, POM121, POM121C, PON2, PORCN, POU5F1, PPAN, PPDPFL, PPEF1, PPFIA3, PPFIA4, PPFIBP1, PPL, PPM1E, PPM1J, PPME1, PPP1R13L, PPP1R14B, PPP1R15A, PPP1R16A, PPP1R3B, PPP1R3E, PPP1R3G, PPP2R2C, PPP2R3A, PPP2R5B, PRADC1, PRAG1, PRDM1, PRDM15, PRDX2, PRELID2, PREP, PRKAA2, PRKAG2, PRKCE, PRKG2, PRKRIP1, PROSER2, PRR15, PRR16, PRR7, PRRG1, PRSS12, PRSS23, PRSS53, PRSS8, PRTG, PRTN3, PSAP, PSD, PSD3, PSD4, PTGFR, PTGFRN, PTGS1, PTGS2, PTK2, PTK6, PTP4A3, PTPN14, PTPRB, PTPRD, PTPRE, PTPRF, PTPRH, PTPRK, PTPRM, PTPRN, PTPRO, PTPRR, PTPRS, PTPRU, PTTG1IP, PTX3, PUS1, PUSL1, PWWP2B, PXDN, PYCARD, PYGL, QPCTL, QSOX1, QSOX2, RAB11FIP5, RAB17, RAB20, RAB3A, RAB40C, RAB6A, RAB6B, RAB8B, RAC3, RAD51B, RAET1L, RALGAPA2, RALGDS, RAMAC, RAP1GAP, RAP2B, RAPGEFL1, RARA, RARRES2, RASAL1, RASAL3, RASD2, RASEF, RASGRP1, RASGRP3, RASSF1, RASSF2, RASSF7, RBAK, RBCK1, RBPJ, RCN3, RCOR1, RCOR2, REEP2, RELL2, RELT, RERG, RFNG, RFX2, RGL2, RGS10, RGS11, RGS16, RGS17, RGS19, RHBDD1, RHBDL1, RHOU, RHPN2, RILPL1, RIMKLA, RIMS3, RIOK3, RIPK4, RIT1, RLF, RNASET2, RNF113A, RNF122, RNF125, RNF126, RNF149, RNF187, RNF2, RNF208, RNF212, RNF215, RNF223, RNF227, RNF24, RNF44, RNLS, RNMT, ROPN1L, RORA, RPL3, RRAGA, RRAGD, RRBP1, RREB1, RSBN1, RSL24D1, RSPH3, RSPO3, RTL8A, RTL8C, RTN4, RUNDC1, RUNX1, RUNX2, RUNX3, RYR1, S100A10, S100A14, S100A2, S1PR2, S1PR4, SACK1F, SACK1G, SAMD10, SAMD15, SAMD4A, SAMTOR, SAP30, SATB1, SATB2, SAV1, SBF2, SCAMP1, SCAMP5, SCAPER, SCARB1, SCD, SCEL, SCG2, SCN3B, SDC4, SDK1, SEC14L2, SEC14L4, SEC14L5, SEC31B, SEC61G, SEMA3A, SEMA3C, SEMA3D, SEMA3F, SEMA4B, SEMA4G, SEMA5B, SEMA7A, SEPTIN3, SERGEF, SERINC1, SERINC2, SERPINA1, SERPINB7, SERPINE1, SERPINE2, SERPING1, SERTAD1, SESN1, SESN2, SFMBT2, SFRP2, SFXN1, SFXN3, SGSM2, SH2B2, SH2D5, SH3BGRL3, SH3BP2, SH3BP4, SH3KBP1, SHANK3, SHB, SHOX2, SHROOM2, SIAH2, SINHCAF, SLC11A1, SLC12A2, SLC15A4, SLC16A1, SLC16A3, SLC16A9, SLC17A5, SLC1A1, SLC1A3, SLC22A23, SLC25A1, SLC25A10, SLC25A36, SLC25A37, SLC25A4, SLC26A6, SLC27A1, SLC27A3, SLC29A4, SLC2A1, SLC2A3, SLC2A5, SLC30A4-AS1, SLC30A9, SLC35A3, SLC35E1, SLC35F3, SLC38A1, SLC38A2, SLC39A14, SLC41A1, SLC45A1, SLC45A3, SLC5A3, SLC67A1, SLC6A3, SLC6A6, SLC6A8, SLC75A1, SLC7A1, SLC7A7, SLC9A3, SLC9A5, SLC9A7, SLCO1A2, SLCO1B1, SLCO1B3, SLCO4A1, SLFN11, SLITRK6, SLX9, SMAD7, SMAD9, SMAP1, SMAP2, SMARCD3, SMIM24, SMIM44, SMOX, SMS, SMYD2, SMYD3, SNAI2, SNAPC3, SNTA1, SNTB1, SNX10, SNX14, SNX25, SNX27, SNX33, SNX9, SOCS6, SORL1, SOWAHD, SOX12, SOX4, SOX9, SP9, SPAG4, SPATA12, SPICE1, SPINT1, SPINT2, SPOCK1, SPOCK3, SPON2, SPPL2B, SPRED2, SPRY1, SPRY2, SPTB, SRD5A1, SRD5A3, SREBF2, SRMS, SRPX, SRRM3, SRSF9, SSH1, ST3GAL1, STAC, STARD13, STBD1, STC1, STC2, STEAP3, STK25, STK32C, STK40, STMN3, STX6, STXBP5, SULF1, SULT4A1, SUMF1, SUSD4, SVEP1, SVIL, SYDE1, SYNGR1, SYNGR3, SYS1, SYT17, SYT7, SYTL2, TAF9B, TANC2, TBC1D19, TBC1D20, TBC1D22A, TBC1D3L, TBC1D8, TBC1D8B, TBC1D9B, TBK1, TBKBP1, TBL2, TC2N, TCAF2, TCEA3, TCEAL3, TCF7L1, TCFL5, TCP11L1, TCP11L2, TEC, TENM2, TENT4A, TENT5C, TERT, TES, TET2, TFB1M, TFR2, TFRC, TGFA, TGFB1, TGFBI, TGFBR1, TGFBR2, TGFBR3L, TGIF2, THAP8, TIAM2, TIMP3, TINCR, TIPARP, TLCD3A, TLE1, TLE6, TLL1, TLR2, TLR5, TMBIM1, TMC6, TMCC1, TMED9, TMEM102, TMEM123, TMEM134, TMEM144, TMEM145, TMEM150A, TMEM154, TMEM158, TMEM18, TMEM184A, TMEM184B, TMEM248, TMEM25, TMEM250, TMEM255B, TMEM259, TMEM41A, TMEM43, TMEM44, TMEM45A, TMEM45B, TMEM47, TMEM54, TMEM59L, TMEM65, TMEM67, TMEM74B, TMEM79, TMEM91, TMSB10, TMTC2, TNC, TNFAIP6, TNFRSF10B, TNFRSF10D, TNFRSF11A, TNFRSF12A, TNFRSF14, TNFRSF21, TNFSF11, TNFSF14, TNFSF15, TNIK, TNIP1, TNK1, TNNT1, TNS4, TNXB, TOMM20, TOX, TP63, TPBG, TPBGL, TPD52, TPI1, TRADD, TRAF5, TRAM2, TRIB1, TRIB2, TRIB3, TRIM62, TRIM8, TRIO, TRIT1, TRPA1, TRPT1, TRPV4, TSKU, TSLIG2, TSLP, TSPAN1, TSPAN14, TSPAN31, TSPAN5, TSPEAR, TSR1, TTC3, TTC39A, TTYH2, TTYH3, TUBA4A, TUBB2B, TUBB4A, TUBE1, TUFT1, TWIST2, TXNDC17, TXNDC5, UAP1, UAP1L1, UBASH3B, UBE2E1, UBE2E2, UBE2O, UBE2QL1, UBE2V2, UCN, UCN2, UGCG, UGP2, UHRF2, ULBP1, ULBP2, ULK1, UNC119, UNC5B, UPK1A, UPRT, USP3, VASH1, VAT1, VDAC1, VDAC2, VEGFA, VEGFB, VEGFC, VKORC1, VLDLR, VMA22, VPS37D, VWA1, WDR25, WDR26, WDR45B, WDR54, WDR90, WFDC3, WFIKKN1, WIPF2, WIPF3, WNT1, WNT10B, WNT5B, WNT9A, WSB1, XDH, XPNPEP1, XPO6, XYLT2, YEATS2, YPEL5, ZBTB1, ZBTB25, ZC3HAV1L, ZCCHC3, ZDBF2, ZDHHC9, ZER1, ZFP36L1, ZFP82, ZFP90, ZFPM1, ZFYVE1, ZFYVE28, ZFYVE9, ZIC2, ZMIZ1, ZMIZ2, ZMYND8, ZNF160, ZNF284, ZNF292, ZNF331, ZNF337, ZNF365, ZNF385A, ZNF395, ZNF449, ZNF467, ZNF503, ZNF532, ZNF558, ZNF581, ZNF592, ZNF608, ZNF770, ZNF84, ZNG1E, ZNG1F, ZNRF1, ZSCAN2, ZSWIM4, ZSWIM5
Column: 44319_2025_651_MOESM3_ESM.xlsx-Hpx_siRelA_Up-external_gene_name

Genes (1418): AAMDC, AASS, ABCA8, ABCC8, ABHD17C, ACACB, ACAD8, ACADL, ACADM, ACADSB, ACAP2, ACER3, ACOT7, ACSL1, ACTA2, ACTC1, ACTG2, ACYP1, ADAT1, ADCK1, ADGRG6, ADI1, AGFG2, AGMAT, AHI1, AHSA1, AIFM1, AIMP2, AIRIM, AK6, AKAP7, AKIRIN1, AKR1B10, AKR1C1, AKR1C2, AKR1C3, ALDH16A1, ALDH1A3, ALDH2, ALDH3A1, ALDH4A1, ALDH5A1, ALDH7A1, ALDH9A1, ALG10, ALG6, ALKBH8, ALPL, ALX1, ALYREF, AMACR, AMER1, ANAPC13, ANAPC15, ANKEF1, ANKRD49, ANKRD52, ANLN, ANPEP, ANXA11, ANXA6, ANXA7, AP1AR, AP1M2, AP4B1, APOBEC3B, APOL3, APOL6, ARAP3, ARFGAP2, ARFGEF1, ARHGAP11A, ARHGAP19, ARHGAP23, ARHGAP33, ARL14EP, ARL2BP, ARL3, ARL6IP1, ARMCX1, ARMCX2, ARMCX3, ARMCX6, ARPC5, ARPIN, ARSB, ARV1, ASF1A, ASPM, ASRGL1, ATAD2, ATF5, ATF7IP, ATF7IP2, ATG2B, ATG3, ATOH8, ATP10D, ATP23, ATP5MC1, ATP6V0D1, ATP6V0E2, ATRIP, AUNIP, AUP1, AURKA, AURKB, B3GALNT1, B3GLCT, BABAM1, BAG2, BAMBI, BARD1, BCAS3, BCAS4, BCL2, BCS1L, BFSP1, BIRC5, BLM, BLMH, BLOC1S3, BLVRB, BORA, BORCS7, BRCA1, BRD8, BRIP1, BRME1, BRMS1, BRMS1L, BTBD7, BTG2, BUB1, BUB1B, BUD23, BZW2, C17orf75, C18orf54, C1QTNF2, C1QTNF6, C21orf91, C2CD2L, C3, C4BPA, C4BPB, C4orf33, C5, C5AR1, C5AR2, C5orf34, C9orf72, CACNB2, CACTIN, CADPS2, CALCOCO2, CAMKK1, CARD8, CARD9, CASP10, CASP3, CASP6, CASP9, CBFB, CBLN2, CBR3, CCDC126, CCDC138, CCDC15, CCDC150, CCDC169, CCDC18, CCDC66, CCDC69, CCDC74A, CCDC74B, CCDC77, CCDC86, CCL2, CCN2, CCNA1, CCNA2, CCNB1, CCNB2, CCND1, CCND3, CCNF, CCNO, CCNQ, CCNT1, CCNYL1, CCP110, CD82, CDAN1, CDC20, CDC25B, CDC25C, CDC45, CDC5L, CDCA3, CDCA5, CDCA8, CDH11, CDH12, CDH7, CDK1, CDK6, CDKL1, CDKN2AIP, CDKN3, CDR2, CDS2, CDX2, CEMIP2, CENPA, CENPC, CENPE, CENPF, CENPH, CENPI, CENPK, CENPL, CENPM, CENPN, CENPO, CENPP, CENPS, CENPU, CENPW, CEP112, CEP295, CEP55, CEP70, CEP76, CEP78, CEP85, CEP97, CES3, CFL2, CGNL1, CHAC2, CHAF1B, CHDH, CHORDC1, CHRNA5, CHST13, CHST8, CHSY3, CIAO2A, CIBAR1, CILK1, CIP2A, CIT, CKAP2, CKAP2L, CKAP5, CKS1B, CKS2, CLCN5, CLIC6, CLIP1, CLN6, CLSPN, CMC2, CMTR1, CNDP2, CNN1, CNTN1, CNTNAP3, CNTRL, COA7, COBLL1, COL1A1, COL3A1, COMMD7, COMMD8, COPS4, COX14, CPAP, CPNE3, CPS1, CPT1A, CRB1, CREM, CRISPLD2, CROT, CRY1, CRYAB, CRYZ, CSF1, CSF2RA, CUX2, CWF19L2, CXXC4, CYBRD1, CYP24A1, CYP26B1, CYP2D6, CYP4F11, CYP4F3, CYP4V2, CYSLTR2, DAB1, DAGLA, DBF4, DBF4B, DBR1, DCAF13, DCAF4, DCAKD, DCK, DCLRE1A, DCP2, DCTPP1, DCUN1D1, DDIAS, DDX10, DDX39A, DDX5, DDX60, DEPDC1, DEPDC1B, DGAT2, DGCR6L, DGKZ, DHRS4, DHRS4L2, DHRS7B, DHRSX, DHX29, DHX58, DHX9, DIAPH3, DIO2, DIS3L, DLD, DLG2, DLGAP5, DLX1, DLX2, DLX5, DLX6, DNA2, DNAJA1, DNAJB4, DNAJC12, DNAJC19, DNAJC8, DNM1L, DNMT3B, DOK7, DOLPP1, DONSON, DSC3, DSCC1, DSN1, DSTN, DTD2, DTNBP1, DTX3L, DUSP2, E2F2, E2F8, EAPP, ECHDC1, ECT2, EDIL3, EEA1, EEF1E1, EEF2KMT, EEIG2, EFCAB11, EFCAB7, EGF, EGFLAM, EHHADH, EID2, EIF2AK2, EIF2AK4, EIF2B3, EIF5A2, ELMOD3, ELOVL4, ELOVL6, EMC4, EMP2, ENGASE, ENO3, ENOX2, ENTPD5, ENTPD7, ENY2, EPHX1, EPM2A, ERAP2, ERCC6L, ERG, ERV3-1, ESCO2, ESPL1, ETNK1, ETNPPL, ETV1, EXO1, EXOC6, EXOG, FAABTP, FABP7, FAH, FAHD2A, FAIM, FAM111A, FAM111B, FAM124A, FAM133A, FAM163A, FAM171B, FAM177A1, FAM217B, FAM222A, FAM241B, FAM76A, FAM81A, FAM91A1, FANCB, FANCD2, FANCE, FANCM, FBXO17, FBXO30, FBXO32, FBXO4, FBXO43, FBXW10, FBXW10B, FDX1, FECH, FH, FIGN, FIRRM, FJX1, FKBP5, FKBP7, FLI1, FLYWCH1, FMO2, FOXA1, FOXE1, FOXF1, FOXL2, FOXM1, FOXN2, FOXO4, FOXRED2, FPGT, FSAF1, FUT8, FZD6, G2E3, G3BP2, GABPB2, GALM, GALNT10, GALT, GAPT, GAS2L3, GAS7, GATA2, GATC, GBP1, GBP2, GDA, GEMIN5, GEMIN6, GEN1, GINS1, GINS2, GINS3, GINS4, GK, GLMN, GLP2R, GLRX2, GLUL, GLYR1, GMFB, GNAL, GNB1L, GOLIM4, GOLM2, GOT1, GPAT2, GPATCH4, GPD1L, GPD2, GPM6A, GPR176, GPR183, GPRIN3, GPX4, GRAMD1B, GREB1L, GRK3, GRK6, GRSF1, GSDMD, GSR, GSTA4, GSTM4, GTF2B, GTF2IRD1, GTF3C6, GTSE1, GYG1, GYG2, H2AX, H2AZ1, H2AZ2, HABP4, HACD1, HACD2, HASPIN, HAUS1, HAUS3, HAUS8, HEATR5A, HECW1, HELB, HERC5, HERC6, HGH1, HIBCH, HIKESHI, HINT2, HIP1, HIRIP3, HJURP, HLA-DRB1, HLA-F, HMGB1, HMGB2, HMGB3, HMGN2, HMGN3, HMGN5, HMMR, HMX3, HNRNPLL, HOXB13, HOXB5, HOXB6, HPDL, HSP90AA1, HSPA1A, HSPA1B, HSPA8, HSPB8, HSPBAP1, HSPE1, HSPH1, HUNK, HYKK, ICA1, ICA1L, ID1, ID2, ID3, ID4, IDE, IDH3A, IFI16, IFI35, IFI44, IFI44L, IFIH1, IFIT1, IFIT2, IFIT3, IFIT5, IFT57, IFT74, IL17RB, ILRUN, IMMP1L, INCENP, ING3, INO80C, INPP5J, INPP5K, INSL4, INTS15, IQCE, IQGAP2, IQGAP3, IRAK3, IRF2, ISOC1, ITPK1, ITSN1, JADE2, JADE3, JAK2, JAKMIP3, JPH2, KALRN, KATNAL2, KATNBL1, KAZALD1, KBTBD8, KCNG1, KCNH5, KCNIP3, KDM8, KGD4, KIAA0586, KICS2, KIF11, KIF14, KIF15, KIF18A, KIF18B, KIF20A, KIF20B, KIF22, KIF23, KIF2C, KIF4A, KIF5C, KIFC1, KLHL1, KLHL13, KLHL5, KNL1, KNSTRN, KPNA2, KPNA6, KREMEN1, KSR1, KYNU, LACTB2, LAMTOR2, LANCL1, LANCL2, LAP3, LARP4, LARP7, LDB3, LGALS9, LGSN, LIFR, LIG3, LIMK2, LIN52, LLPH, LMNB1, LMO4, LNP1, LNX2, LOC400499, LONRF3, LPCAT3, LRR1, LRRC8B, LRRFIP2, LRRK1, LRRK2, LRRN2, LSM2, LSM5, LSM6, LTB4R, LTB4R2, LTV1, LXN, LYRM1, LYRM2, M1AP, MACROD1, MAD2L1, MAMLD1, MANSC1, MAOB, MAP1A, MAP2K6, MAPK4, MAPKBP1, MARCOL, MARK1, MASTL, MAT2B, MATN3, MBNL1, MBNL3, MCM10, MCM9, MCTP1, ME2, MECOM, MED21, MED29, MEGF9, MELK, MEOX1, MEPCE, METTL25, METTL3, METTL4, MFAP5, MFF, MFSD1, MFSD12, MGME1, MIPOL1, MIS12, MIS18BP1, MKI67, MKNK1, MLH1, MLKL, MMP15, MOCOS, MON1A, MPC1, MPHOSPH9, MPND, MPP1, MPPED2, MPV17L2, MPZL3, MRAS, MRC1, MRE11, MRO, MRPL15, MRPL24, MRPL35, MRPL4, MRPL49, MRPL51, MRPL58, MRPL9, MRS2, MSRA, MSRB3, MSTO1, MSX1, MSX2, MTCL2, MTERF2, MTERF3, MTFMT, MTFR2, MTHFD1, MTMR10, MTMR12, MTUS1, MVB12B, MX1, MXD3, MYBL2, MYLK, MYLK3, MYOCD, MYORG, MYPN, MYPOP, N4BP2, NAA16, NAA30, NAA50, NABP2, NADK2, NAPEPLD, NAT1, NBN, NCAPD2, NCAPG, NCAPH, NCKAP1, NCOA4, NCOA5, NDC80, NDST3, NDUFA6, NDUFAF1, NDUFAF4, NDUFB6, NDUFS5, NECAB1, NEDD1, NEIL3, NEK10, NEK2, NEU3, NEXN, NFATC2, NFATC3, NFKB1, NFKBIA, NFKBIB, NFYB, NFYC, NHSL2, NINJ2, NIPAL2, NLRC5, NME2, NMI, NMU, NNMT, NNT, NOC4L, NOD1, NOL6, NOP2, NOP9, NOPCHAP1, NOSTRIN, NPAS4, NPTX1, NQO1, NQO2, NR2F2, NR4A1, NR4A2, NR4A3, NRGN, NRP2, NSMCE4A, NTNG1, NUAK2, NUB1, NUCKS1, NUDT16, NUDT4, NUF2, NUFIP1, NUP35, NUP93, NUSAP1, NWD1, NXPE3, NXT2, OAF, OAS3, OASL, OAT, OGDH, OGG1, OIP5, OLFM1, ORC6, OSBPL11, OSBPL5, OSGEP, OSGIN1, OSR2, OTOG, P2RX1, PABIR1, PABIR2, PAK3, PALMD, PALS1, PARM1, PARN, PARP12, PARP14, PARP9, PARPBP, PAX6, PBK, PBX3, PCDH11X, PCDH17, PCDHA12, PCDHAC2, PCDHGC3, PCF11, PCLAF, PCNA, PDCL3, PDE7B, PDHB, PDIA4, PDIA5, PDIK1L, PDK2, PDK4, PDLIM3, PDS5A, PDX1, PER3, PEX1, PGBD2, PHACTR2, PHACTR4, PHETA1, PHF19, PHIP, PHKB, PHLDB2, PHLPP2, PHTF2, PI15, PI4K2B, PIF1, PIGN, PIGW, PIGX, PIMREG, PIP5K1B, PIP5K1C, PIR, PITHD1, PITX2, PKD2, PKDCC, PLA2G4A, PLCL1, PLEKHA3, PLEKHA6, PLEKHA7, PLEKHB2, PLK1, PLK4, PLPP3, PLSCR1, PLSCR4, PMP22, PNP, POC1A, POC5, PODNL1, POLA2, POLE2, POLE3, POLQ, POLR2I, POMZP3, POP1, POR, POU3F2, PPIL1, PPIP5K2, PPM1K, PPM1L, PPP1CA, PPP2R5D, PPP6R3, PQBP1, PRC1, PRDX6, PRIMPOL, PRKACA, PRKCB, PRKCZ, PRMT3, PRMT7, PRNP, PRORP, PROSER1, PRPS2, PRPSAP1, PRR11, PRRT1, PRRX1, PRTFDC1, PSMA3, PSMB8, PSMC2, PSMD5, PSME2, PSME3, PSRC1, PTCHD4, PTP4A2, PTTG1, PUS10, PXMP4, PYCR3, PYURF, PZP, QDPR, QRICH2, QRSL1, QTRT2, R3HDM1, RAB11FIP2, RAB2A, RAB35, RAB3C, RAB3IL1, RAB42, RAB8A, RABEPK, RACGAP1, RAD1, RAD51AP1, RAD51C, RAD9A, RANGAP1, RARG, RARRES1, RBL1, RBM14, RBM45, RBM47, RBMXL1, RCAN3, RCBTB1, RCN2, RDX, RELA, REPS1, RESF1, REXO5, RFC3, RFK, RFXAP, RGCC, RGL1, RGS12, RGS3, RHNO1, RHOBTB3, RHOV, RIBC2, RIGI, RILPL2, RIMS1, RINT1, RIOK2, RIPK1, RIPK2, RNFT1, RNFT2, ROBO2, ROM1, RPAP2, RPL26L1, RPL39L, RPP40, RPS2, RPS6KA5, RPUSD2, RRM1, RRM2B, RRP9, RRS1, RSRC1, RSU1, RTKN2, RUMY1, RUMY2, RUMY3, RUMY4, RXYLT1, RYR3, S1PR5, SAC3D1, SACK1D, SACM1L, SAE1, SAMD11, SAMD9L, SAMHD1, SAMM50, SAP30L, SAPCD2, SAXO6, SCAMP3, SCARA3, SCFD2, SCN1A, SDAD1, SDC1, SDF2L1, SDSL, SELENBP1, SEMA6D, SERBP1, SERINC5, SERTM1, SESTD1, SETDB2, SETMAR, SFPQ, SFXN2, SFXN5, SGK1, SGK3, SGO1, SGO2, SHCBP1, SHROOM1, SI, SIPA1L1, SIPA1L3, SIRT1, SKA1, SKA3, SLC10A7, SLC11A2, SLC12A3, SLC16A14, SLC16A7, SLC22A3, SLC25A25, SLC25A33, SLC25A35, SLC26A11, SLC26A2, SLC30A1, SLC35B4, SLC35D1, SLC36A1, SLC37A1, SLC37A2, SLC41A2, SLC43A2, SLC44A2, SLC48A1, SLC5A6, SLC7A11, SLC8A3, SLC9A2, SLC9A9, SLC9B2, SLF1, SLF2, SLFN12, SLFN5, SMAD1, SMAD6, SMARCA2, SMARCD1, SMARCE1, SMC4, SMCO4, SMIM7, SMPD3, SMPDL3A, SMTN, SNAP29, SNPH, SNRNP48, SNX29, SNX8, SOAT1, SOD1, SORBS2, SP110, SP6, SPAG1, SPAG5, SPARCL1, SPC24, SPC25, SPHK1, SPHK2, SPIN4, SPINK13, SPINK5, SPR, SPRTN, SQOR, SQSTM1, SRF, SRRM4, SRSF3, SSTR2, SSX2IP, ST6GALNAC2, STARD8, STAT2, STAU1, STEAP4, STIL, STK17B, STK3, STK33, STK38L, STMN1, STOML1, STON1, STOX2, STRADB, STRIP2, STX11, STX3, STX5, STXBP4, STXBP5L, SUCLG2, SUN2, SUOX, SUV39H1, SV2B, SV2C, SVIP, SYCP2, SYNE1, SYNGR2, SYNJ1, SYNJ2BP, SYNPO2, SYT11, TACC2, TACC3, TAF6L, TAFA2, TAGLN, TANGO2, TAOK3, TAP1, TAP2, TBCB, TBCCD1, TBX3, TBXA2R, TCEAL1, TCEANC, TCN1, TDRKH, TEAD2, TEAD4, TEDC1, TEDC2, TENT5A, TENT5B, TESC, TEX2, TEX30, TFDP2, TGFB1I1, TGFB2, TGM1, THEM4, THRA, THUMPD1, TIMCC, TIMELESS, TIMM10, TIPE1, TJP2, TJP3, TKFC, TLE4, TLE5, TLR3, TLX3, TM4SF1, TMBIM6, TMCC2, TMCO1, TMEM192, TMEM218, TMEM243, TMEM37, TMEM38B, TMEM50B, TMEM62, TMEM70, TMEM97, TMOD1, TMPO, TMT1A, TNFAIP1, TNFRSF11B, TNRC6C, TOE1, TOGARAM2, TOMM40L, TONSL, TOP2A, TOR1A, TOR3A, TPM1, TPMT, TPX2, TRAIP, TRAM1L1, TRAPPC13, TRIM14, TRIM22, TRIM26, TRIM3, TRIM59, TRIM68, TROAP, TRPM6, TSPAN33, TSPAN4, TSPYL1, TTC27, TTC38, TTC7B, TTF2, TTK, TTLL11, TTLL6, TUB, TUBA1B, TUBA1C, TWSG1, TXNDC12, TXNDC15, TYK2, TYW1B, TYW3, UBA7, UBALD2, UBB, UBE2A, UBE2C, UBE2D1, UBE2S, UBE2T, UBLCP1, UCK2, UHRF1, UNC5D, UNG, UQCC5, UROD, USH1C, USP13, USP2, USP43, USP47, USP51, UTP15, UTP20, VANGL1, VCP, VEPH1, VGLL3, VIT, VPS26A, VPS35L, VPS37A, VRK1, WDR5B, WDR62, WDR70, WDR91, WHAMM, WNT3, WNT4, WNT7B, WRN, WSB2, WTIP, WWOX, XRCC2, XTBD1, XYLB, YY2, ZBED1, ZBTB24, ZBTB41, ZBTB8A, ZC3HAV1, ZCWPW1, ZDHHC11, ZDHHC11B, ZDHHC14, ZFAND4, ZFP30, ZFYVE16, ZGRF1, ZMYM1, ZNF100, ZNF142, ZNF174, ZNF180, ZNF184, ZNF189, ZNF24, ZNF268, ZNF273, ZNF275, ZNF28, ZNF30, ZNF318, ZNF319, ZNF326, ZNF346, ZNF354A, ZNF41, ZNF423, ZNF440, ZNF441, ZNF45, ZNF468, ZNF469, ZNF556, ZNF620, ZNF641, ZNF670, ZNF680, ZNF684, ZNF689, ZNF713, ZNF714, ZNF771, ZNF782, ZNF81, ZNF814, ZNF836, ZNF888, ZNF92, ZSCAN31, ZSWIM3, ZWILCH, ZWINT, ZYG11B
Column: 44319_2025_651_MOESM3_ESM.xlsx-Hpx_siRelA_Down-ensembl_gene_id

Paper: PMC12852801 (part 3 of 11)
